Paper: PMC8423435
Gene lists read by software from the paper's tables and supplementary files (Rummagene). Names were converted to human gene symbols, whatever the organism studied; row order is not kept.

Column: mmc2.csv--Mertens_et_al
Caption: (false discovery rate [FDR] < 0.01) DE genes were identified in iNs (Figure 2A; **Table S3**)  Table S3. Gene names, log2 fold changes, and corrected significance values (padj) for the 778 highly significantly (padj < 0.01) DE genes between control and AD iNs, related to Figure 2
Genes (681): ABCC3, ABCC5, ABCD2, ABCG1, ABHD17B, ABHD17C, ABRACL, ACADSB, ACCS, ACER2, ADAMTS1, ADAMTS5, ADAMTSL5, ADGRD1, ADGRL4, ADM, ADNP, ADORA2B, AFP, AGTRAP, AKAP6, AKR1C1, AKR1C3, ALDH2, ALDH3B1, ALOX5AP, AMER1, ANK3, ANKDD1A, ANKRD18A, ANKRD44, ANKRD6, ANKS1A, ANKS1B, ANXA1, ANXA2, ANXA4, AP2S1, AP3M1, APC, APLP2, APOD, AQP9, ARFGEF3, ARHGEF3, ARHGEF35, ARHGEF7, ARHGEF9, ARL4C, ARMC9, ARPC1B, ARPC2, ATF5, ATG4A, ATL1, ATOSA, ATP10A, ATP6V1C2, ATP7B, ATXN7L1, AVEN, AXL, B3GALT2, B4GALNT3, BACE2, BAG5, BAIAP2L1, BCL7A, BEST1, BRI3, BTBD3, BTRC, C10orf90, C11orf71, C11orf96, C1QL3, C1QTNF3, C1QTNF5, C1orf226, C3orf70, CA12, CADPS, CALM1, CASZ1, CAVIN3, CBFA2T2, CBX5, CCDC110, CCDC136, CCDC71L, CCDC80, CCL2, CCNG2, CDK14, CDK5R1, CDKN2A, CDO1, CEBPB, CELSR1, CEMIP, CENPA, CENPL, CEP104, CERKL, CFAP300, CH25H, CHAC1, CHD7, CHEK2, CHI3L1, CHPT1, CHRNA5, CHRNB4, CHSY1, CLASP2, CLEC14A, CLEC2B, CLGN, CLVS1, CMKLR2, CMTM3, CNTN5, COL8A1, COL8A2, COPRS, CRTAP, CRYAB, CSTA, CSTB, CTSB, CTSH, CTSK, CUBN, CXCL2, CXCL3, CXCL5, CYBRD1, CYP1B1, CYTH1, DBR1, DCAF5, DCAF7, DCDC1, DCLRE1B, DCN, DCTN5, DDHD2, DDI2, DDIT3, DDIT4, DDIT4L, DDR2, DHRS3, DHRS4L2, DIRAS3, DKK1, DNAAF4, DNAH5, DNAJC6, DNM3, DOCK4, DOP1B, DRAM1, DROSHA, DRP2, DYRK3, EBF3, ECRG4, EFEMP1, EGFL7, EGLN3, EIF4EBP1, ELAVL2, ELK1, EMSY, ENG, ENTPD4, EPAS1, EPB41, ERICH2, ERO1A, ETV5, EVA1B, EVI2A, EXD2, EXOC2, EXOC6, FADS1, FADS3, FAM107B, FAM13A, FAM171B, FAM174B, FANK1, FAP, FASTKD5, FBXO17, FBXO21, FBXO3, FBXO8, FCRLA, FDPS, FGF2, FGF9, FGFBP3, FGL2, FHL2, FIBIN, FIG4, FLRT2, FOSL1, FOXD1, FOXN2, FRMD3, FSTL3, FTH1, FTL, FUBP1, FUCA2, FZD7, G0S2, GABARAPL1, GABBR2, GBP3, GDAP1, GDF10, GFPT2, GIGYF2, GIPC2, GLCE, GLIS2, GLIS3, GNG11, GNG2, GPATCH1, GPC4, GPD1L, GPNMB, GPR137C, GPRASP3, GPX8, GRAMD4, GSE1, GSTO1, GTF2I, GUCY1A2, GYPC, H1-4, H2BC12, HAPLN4, HEATR3, HEATR5B, HEBP1, HMGA2, HP1BP3, HPSE, HSD17B14, HSPA5, HSPB2, HTR5A, HTRA1, HVCN1, IARS1, ICAM1, IDH1, IFT22, IFT43, IGFBP6, IL18R1, IL1RN, IL21R, INAFM2, INHBE, INKA2, INMT, INPP1, INPP4A, IQSEC1, IRAK1, ITGA2, ITGA8, ITGB3, ITPKA, ITPR1, ITPRIP, ITPRIPL2, JAG1, JAKMIP2, KCNA3, KCNAB1, KCNG1, KCNIP2, KCNJ8, KDM4C, KIAA0408, KIAA0513, KIAA1217, KIF1B, KIF1C, KIF21A, KIF5C, KIFC3, KLC1, KLHL23, KLHL5, KPNA2, KRABD2, KRT7, KSR2, LAMP1, LAPTM5, LAYN, LCP1, LDAF1, LDHA, LGALS3, LGMN, LHPP, LIF, LIMS1, LMO4, LONRF2, LONRF3, LOX, LPAR1, LPXN, LRCH1, LRCH2, LRP8, LRRC32, LRRN4CL, MACO1, MAGEH1, MAMDC2, MAN2A2, MANBA, MAP2, MAPK10, MAPK8, MAPRE2, MARVELD1, MBD5, MCCC1, MCM4, MCU, MEDAG, MEGF11, MEGF9, MELTF, MESD, MFRP, MFSD6, MGAT4A, MGST1, MKX, MLLT11, MLLT3, MME, MMP10, MMP2, MMP3, MOCOS, MOK, MOXD1, MPRIP, MRPS14, MSC, MSI2, MSX1, MT1E, MT2A, MTCL3, MTERF4, MTHFD1L, MVD, MXRA5, MYEF2, MYL12A, MYL5, MYL9, MYO1D, MYOF, NAMPT, NAP1L3, NAP1L5, NCBP1, NCOA1, NDRG3, NEGR1, NEK11, NET1, NEUROD4, NFIL3, NFKBIZ, NHLH2, NIBAN1, NINL, NKD1, NKX2-5, NMB, NMRK1, NNMT, NOL4L, NOTCH2, NOVA1, NPC2, NQO1, NRIP3, NRP1, NRP2, NSD2, NSMAF, NUDT6, NUPR1, ONECUT2, OPHN1, P2RX4, P4HA2, P4HA3, PABPC4, PAPLN, PARP3, PCSK9, PCYOX1L, PDE3A, PDE3B, PDGFC, PDIA6, PDPK1, PDPR, PELI1, PGGHG, PHGDH, PHLPP1, PHOSPHO2-KLHL23, PI15, PIK3R3, PLAT, PLAUR, PLCD3, PLIN2, PLPP2, POLR3G, POPDC1, PPARG, PPIL6, PPP1R13B, PPP1R3G, PRDM2, PRDX6, PREP, PRKAR2B, PRKCZ, PRNP, PSAT1, PTCH1, PTGES, PTGIS, PTGS2, PTPRA, PXDC1, PXYLP1, QPCTL, RAB13, RAB30, RAB32, RAB3D, RAB3IL1, RAB6B, RAB9B, RACGAP1, RAI14, RALGPS1, RAP1GAP2, RAP2B, RARB, RBM12, RCAN3, RCC1, RET, RFTN1, RFX5, RFX8, RGL1, RGS2, RGS20, RHOU, RIDA, RIPK2, RND3, RNF135, RNF149, RPP25, RPS12, RRAS, RRAS2, RUFY3, RUNX1, RUNX2, S100A10, S100A11, S100A3, S100A4, S100A6, SASH1, SAT1, SATB1, SAV1, SCAPER, SCD5, SCN3A, SDC1, SDCBP, SEC61A2, SEMA6A, SEPHS2, SERAC1, SERPINB9, SERPIND1, SERPINE2, SERPINI1, SFRP2, SFT2D1, SGCG, SGIP1, SGMS2, SH2D4A, SH3KBP1, SHTN1, SLC12A8, SLC16A3, SLC1A1, SLC24A5, SLC25A12, SLC25A33, SLC25A37, SLC25A43, SLC25A44, SLC2A1, SLC2A10, SLC36A1, SLC3A2, SLC43A3, SLC44A3, SLC49A3, SLC4A8, SLC50A1, SLC7A11, SLC9A7, SLCO3A1, SMAGP, SMIM20, SMYD3, SNAP23, SNTB1, SOBP, SOD2, SORBS1, SORL1, SPAG9, SPATS2L, SPHK1, SPOCD1, SQOR, SRGAP3, SRGN, SRSF6, SRXN1, SS18L1, SSBP3, SSTR2, ST7, STAM, STAU2, STC2, STEAP1, STX6, SUGP2, SYNJ1, SYT11, SYT4, TAC1, TBC1D8, TCTN1, TDRKH, TERF2IP, TG, TGFB1, TGFBI, TGFBR2, TGIF1, THBS2, THSD7A, TICAM2, TIMP1, TIMP2, TK2, TLNRD1, TLR4, TMEFF2, TMEM119, TMEM158, TMEM169, TMEM200A, TMEM243, TMEM35A, TMEM35B, TMEM54, TNFRSF12A, TNFSF9, TP53INP2, TPBG, TPM2, TPPP, TRAF3IP2, TRIB3, TRIM24, TRIM36, TRIM52, TRIP10, TRPC4, TSPAN19, TSPAN5, TSPYL1, TSPYL4, TUBGCP4, TUFT1, TWSG1, TZMP1, U2AF1L4, UGP2, UGT3A1, USP13, VAV2, VEGFC, VEGFD, VILL, VIM, VLDLR, WARS1, WDFY2, WDR41, WDR47, WDR48, WIPI1, XDH, XYLT1, YAP1, YARS1, YBX3, ZBTB18, ZC2HC1A, ZCWPW1, ZDHHC23, ZFP3, ZFP36L2, ZIC4, ZNF101, ZNF157, ZNF160, ZNF180, ZNF20, ZNF211, ZNF253, ZNF337, ZNF491, ZNF510, ZNF527, ZNF543, ZNF550, ZNF625, ZNF675, ZNF708, ZNF713, ZNF737, ZNF772, ZNF776, ZNF778, ZNF844, ZSCAN16, ZSCAN30
